Gene lists read by software from the paper's tables and supplementary files (Rummagene). Names were converted to human gene symbols, whatever the organism studied; row order is not kept.

Genes (308): BIRC5, MYBL2, PI3, MDH2, ZNF367, IL1RN, FOXM1, PRC1, CLSPN, IMPA2, HMBS, PLEK2, ADK, FTCDNL1, CDK4, HMGN1, CSF2, LCN12, ORM2, DHFR, GLRX3, CHMP4C, BCAS2, BUB1B, KNSTRN, PTPRN, CHAC2, CKS2, MND1, COPS3, KRT18, PARP1, PKMYT1, CENPA, BNIP1, CDC25A, PCK2, ESM1, MAD2L1BP, TRIM10, EEF1B2, PIMREG, DDX43, CACYBP, PCNA, ORC6, KRT79, EXO1, CCDC141, MCM2, PDZK1IP1, NIPAL1, ZNF518B, CEP55, CNGB1, XRCC2, MAGOH, EXOC3L2, EEF1E1, EIF4EBP1, ATP5MC3, CARNMT1, PEX3, YBX2, C1QBP, MRPS16, AUNIP, CDC45, DCTPP1, PIGU, CCL22, DYNC1LI1, GSTO2, MMP12, MRPL12, CDK1, TCF19, ACTRT3, ATP5F1C, FAM241B, CDCA5, RRM2, FOXA2, GALE, GOLT1A, MUCL1, FH, NPM1, E2F7, CCL20, CCDC150, CDC25C, KIF15, CDCA2, MELK, PTTG1, FHDC1, METAP1, GAR1, ANKRD34B, QRFPR, E2F1, RAD51, B3GNT6, CENPU, NLN, DTWD2, NARS2, ASPM, LSR, KIF11, MRPL47, PLGRKT, INTS7, DNMT1, ORC1, HKDC1, MARS2, MCM10, BEX2, KIF20A, MYCN, ARHGAP11A, PCLO, NXT2, FBL, FAM111B, PLK1, NUF2, PBK, NNAT, SHCBP1L, AURKA, KIF14, COPZ1, ARG2, PEG10, ANLN, FBXO43, EMILIN3, HMMR, ESCO2, NEK2, NDUFA7, CCNF, CDT1, TLCD3A, MRPS33, PAFAH1B3, MAPKAPK3, MRPL37, GINS2, AURKB, MRPS35, ATP5PB, GTSE1, STIL, ASNS, NEFH, DEPDC1B, KIF2C, LRPPRC, DCLRE1B, CXCL1, KIF18B, MRPL39, ANKRD2, GOT1, TPX2, MRPL3, CCL4L2, E2F2, ENO1, MLST8, WDR62, HOOK1, AKR1A1, POLE2, NCAPG, TOP2A, FOXA3, EDN3, POMC, CDH16, KIF23, NCAPH, EPRS1, CDKN3, CDCA7L, SPC24, NOL11, IRX1, NALF2, CHAF1A, MRPS22, RAD51AP1, BUB1, RAD54L, UBE2C, FUT4, DHRS9, ALYREF, AKR1C1, UCHL5, CD207, AK2, CENPM, NUP93, TYMS, FEN1, BOLA3, HAS3, MKI67, CDC20, SKA1, NUSAP1, MMP15, TROAP, DCPH1, SGPL1, PLK4, HDAC2, DEPDC1, CLDN7, ASF1B, TRIML2, LYZ, CENPE, KIFC1, ATP1B1, PRR11, OIP5, IARS1, SPAG5, MAD2L1, MIX23, MEIOB, TIMCC, CSE1L, HUNK, TTK, FZD5, NDUFV2, ENHO, SKA3, PHGDH, ESRP1, ISY1, MPDU1, CDCA8, IQGAP3, CYP17A1, UBE2T, WDHD1, CCNB1, CENPF, GINS1, ACY1, CKAP2L, LSM5, NDC1, EBNA1BP2, AHCYL2, SHCBP1, GFPT1, PHB1, HES5, CCT8, AIFM1, HJURP, ENOSF1, PBDC1, KIF4A, ORM1, KLK3, IL1B, FUT6, GTF3C6, AIMP2, GLOD4, CENPN, MRPL15, ADSL, PGA5, CLN6, BEND3, PLRG1, ESPL1, CD1A, UHRF1, GPR84, HPR, GREB1L, MCM4, PDIK1L, ETNPPL, DLGAP5, GNAT1, LONP1, TRIP13, ERVMER34-1, DEFB4A, EXOSC7, POLQ, CCNB2, CFAP20, MTCH2, AHCY
Column: 41467_2020_20323_MOESM16_ESM.xlsx-Sheet1-gene; 41467_2020_20323_MOESM15_ESM.xlsx-Sheet1-gene
Caption: cell subsets such as alveolar epithelial type 2 (AT2) cells (Fig. 2b, Supplementary Data **13**)  Supplementary Data 13

Genes (310): BCAS2, WDHD1, MIX23, TYMS, SHCBP1, CFAP20, MARS2, DHFR, COPS3, PLK1, ATP5F1C, FUT4, KIF11, METAP1, LYZ, HDAC2, FTCDNL1, MRPL3, TPX2, MLST8, MRPL12, MRPL47, TLCD3A, MRPL37, CCNB2, MPDU1, NPM1, CDC20, MUCL1, E2F1, KRT79, PEG10, PBDC1, ERVMER34-1, EDN3, AK2, MDH2, EEF1E1, CKS2, TOP2A, PIMREG, GOLT1A, HES5, AUNIP, KIF2C, GNAT1, MCM10, FOXA3, EXOC3L2, UCHL5, CLN6, TROAP, CSF2, MAPKAPK3, ADSL, CENPA, GPR84, CDCA2, NCAPH, NDUFA7, CENPM, MCM2, CHAC2, MYCN, CACYBP, LONP1, DEPDC1B, AIFM1, ATP5PB, ORM2, TRIP13, NALF2, DCLRE1B, FEN1, AIMP2, SPC24, TRIML2, FHDC1, AURKB, YBX2, ATP1B1, UBE2T, KIFC1, MRPL39, ISY1, DYNC1LI1, MKI67, MAD2L1BP, MELK, CCL3L3, RRM2, CDC25C, MRPS35, BOLA3, ASF1B, ZNF367, LCN12, ANKRD2, CENPE, PLGRKT, PHGDH, AKR1A1, CYP17A1, PBK, CHAF1A, DCPH1, GPR27, KRT18, CENPF, BNIP1, HOOK1, CCNF, GALE, KIF4A, NCAPG, MAD2L1, PCLO, GOT1, CCDC141, SKA3, PTPRN, AHCY, DHRS9, CD1A, GLOD4, CHMP4C, E2F7, NDC1, ETNPPL, KIF20A, CCL4L2, CDK4, GINS2, PAFAH1B3, CEP55, NARS2, EPRS1, EXOSC7, PRR11, KIF23, ORC1, SPAG5, PLRG1, CARNMT1, EIF4EBP1, CSE1L, XRCC2, INTS7, UBE2C, ESPL1, ESRP1, IRX1, CKAP2L, PLEK2, ALYREF, MRPS16, PTTG1, PARP1, GINS1, C1QBP, E2F2, ANLN, ENHO, BIRC5, CDC45, MMP15, CDK1, HUNK, CCNB1, DDX43, NUP93, TRIM10, CENPU, PRC1, GAR1, KIF18B, FOXA2, EMILIN3, ENOSF1, DLGAP5, NEK2, ASNS, ESM1, NUSAP1, ARG2, PLK4, NIPAL1, MRPS33, ACY1, DTWD2, LSM5, NOL11, FAM241B, PCK2, EEF1B2, TTK, IQGAP3, KIF14, NDUFV2, MEIOB, B3GNT6, ENO1, MRPL15, CCL20, MYBL2, MMP12, FH, DEFB4A, PKMYT1, BUB1B, CXCL1, FZD5, PCNA, GLRX3, AURKA, FOXM1, MCM4, GREB1L, CDCA7L, RAD54L, KNSTRN, ARHGAP11A, IARS1, NEFH, HMGN1, CDCA8, POMC, FBXO43, CENPN, DNMT1, HKDC1, EXO1, PI3, CCDC150, FBL, FAM111B, MAGOH, GSTO2, IMPA2, WDR62, LSR, TIMCC, BEX2, FUT6, OIP5, MRPS22, HAS3, PHB1, RAD51, CDKN3, SGPL1, PIGU, ZNF518B, DCTPP1, SHCBP1L, GTF3C6, CLSPN, CLDN7, ANKRD34B, CNGB1, POLE2, CD207, SKA1, ASPM, ATP5MC3, PGA5, MTCH2, HMBS, UHRF1, HMMR, ESCO2, HSD3B2, PDIK1L, DEPDC1, EBNA1BP2, CCL22, COPZ1, CDCA5, ORM1, CDC25A, CDH16, RAD51AP1, CCT8, BUB1, TCF19, LRPPRC, STIL, PDZK1IP1, ORC6, IL1RN, AHCYL2, KIF15, AKR1C1, GTSE1, NUF2, BEND3, CDT1, PEX3, HPR, NNAT, GFPT1, QRFPR, ADK, ACTRT3, NXT2, NLN, IL1B, POLQ, MND1, HJURP
Column: 41467_2020_20323_MOESM20_ESM.xlsx-Sheet1-gene; 41467_2020_20323_MOESM19_ESM.xlsx-Sheet1-gene
Caption: Fig. 4a, b, Supplementary Data 14, Supplementary Data 15, Supplementary Data 16, Supplementary Data **17**  Supplementary Data 17

Genes (32): MPDU1, ENO1, AIFM1, GEM, DNAJB1, C1QBP, CFD, MTCH2, HSPA1A, FST, NCKIPSD, PARP1, CACYBP, TYMS, HSPB1, CXCL1, LTBP3, CDKN1B, DHFR, AKR1A1, CNOT6L, DCTPP1, NDUFA7, PHB1, NUP93, N4BP3, AHCY, CCL20, FBXW7, CSE1L, MXI1, NFYB
Column: 41467_2020_20323_MOESM29_ESM.xlsx-Sheet1-gene
Caption: Totally, 603 genes were consistently induced by SARS-CoV-2 infection (Supplementary Fig. 10a, Supplementary Data **26**)  Supplementary Data 26

Genes (329): CSRP2, LAMC3, HSPB1, HSPA1A, AFF1, BEND4, MUC13, DPEP1, EBF2, PCDHA3, CBLB, PCDH10, PLXDC2, PKD2, LSMEM1, CFD, BRSK2, ARHGEF17, ANKRD62, MAST3, KIF7, MGAT4C, PLB1, EYA4, ELAVL3, LRCH1, MXI1, NFATC4, TMEM130, HEBP2, UNC45B, FGF11, NLGN4X, FBXO17, FHL1, CD72, PCDHA4, KCNA5, CILP2, KLF17, NOS2, SUSD5, PCDHB2, C14orf180, HTR1F, CPE, ARHGDIG, DDB2, FBXW7, NEK9, IL20RB, CPNE7, FAM193B, EDN2, FBLN5, CPED1, MSRB3, LOXHD1, CABP1, ABLIM2, HSPA4L, MASP1, EDA2R, F8, PTCHD4, ACTN2, NTRK3, ART3, CDC42EP5, KCNK3, ECRG4, DACT3, GABRP, JPH4, MYCBP2, MCC, KCNT1, EGLN3, GAS6, NUGGC, BARX1, MPPED2, DKK3, AEBP1, LTBP3, COX4I2, HOXB4, PCDHA5, ITGBL1, CALD1, HSPB7, SOST, LEFTY2, CXCR4, RBFOX3, MYH7B, FXYD1, LIPN, B3GAT1, ITGA1, C20orf202, AGT, CHST7, HOXB5, ASPN, PBXIP1, DPT, NCKIPSD, CRYAB, SLC4A3, IL13, COL11A2, NALCN, CYP26B1, NFYB, LCN10, DLG2, NLGN2, DMPK, MFAP4, KCNB1, KALRN, DOK6, HOXB6, FGF14, MYH10, NUMBL, DNAJB4, MAP7D3, FOXL1, ELMO1, MAN2B2, ATP10D, ABTB1, SCT, NEGR1, FMO3, EPHA5, MFGE8, CAMK1D, BEGAIN, FST, HSF4, ADCY1, EPHA7, AKT3, TMEM95, EFHD1, PCDHA6, H2AJ, ADD1, CSDC2, CASR, CLIP3, APOD, PDE2A, LOX, PCDHGA1, STARD3, LY6H, CCN5, ITK, PDGFD, TENT5A, PCDHB14, ADCY5, GEM, DNAJB1, BTNL9, ELN, PCDHGB1, HSPB6, NFASC, PLEKHF1, JADE2, IQSEC1, IDO1, LCAT, CEP68, LDB3, ADSS1, MUSK, PALLD, H2BC5, PARD6G, PDGFRB, N4BP3, COL21A1, PLN, ADAMTSL2, KCNE4, ITIH3, EBF1, TNNT2, GRM2, PDZD4, CDKN1B, PPP1R1A, ASTN2, ANKRD37, CACNA1H, CDHR5, FBXO31, NTRK2, ERO1B, IQSEC3, APOBEC3H, KLC1, EPHA6, FOXC2, DSE, INSYN2A, RFTN2, OBP2A, NBL1, CALCOCO2, PBX4, MMP2, CHST3, DPF1, PCDHB4, MAP1B, NPY5R, NPC1L1, HSPA1B, PCDHGA12, GPR155, BRSK1, CYP3A7, DLX5, INMT, ACER2, ARHGEF25, AHDC1, ITPR1, ITGB5, COMP, LMOD1, CDKN2A, NPAS3, GRAMD2B, HOXB3, ISCU, CHRNA1, COL7A1, BHLHE22, GPM6B, HOXB2, C20orf204, GPX3, ASIP, IGFBP3, A1BG, COL10A1, SRARP, NTF3, GLB1L3, DDO, PCDHGA7, MAP3K3, CNOT6L, CCR10, CHRD, EBF4, FAM229A, PDE1A, P2RX2, GLIS1, ILDR2, NPR2, DRD4, IL12A, MYOZ1, MOCS1, PCDHB10, GATA5, PCDHA2, DEPP1, FRZB, SPACDR, ITPRIPL1, CA3, GDNF, PCDHB9, GZMK, CAB39L, ARHGAP10, GDF5, COL9A3, NR2F2, CYSLTR2, PCDHGB2, FOXD2, EYA2, ADAM33, PLCG1, FAM180A, NEURL1B, CDH22, NOX4, ANTXR2, CPT1B, IGSF21, PNLDC1, GABRD, CPXM2, GNRH1, COLGALT2, FGF17, CDO1, LURAP1, LMBR1L, BMERB1, PDIA2, PLCE1, CBX7, FBXO32, DAPL1, HES7, HSPA1L, FOXO3, ADRA2C, ATP8B2, IGFBP7, LGI4, KIF1A, LRCOL1, APOBEC2, PITX1
Column: 41467_2020_20323_MOESM14_ESM.xlsx-Sheet1-gene; 41467_2020_20323_MOESM13_ESM.xlsx-Sheet1-gene
Caption: various fibroblast populations, muscle cells, ciliated cells, and neuroendocrine cells (Fig. 2a, Supplementary Data **11**)  Supplementary Data 11

Genes (14): CEP68, ERO1B, MFGE8, LOX, MYCBP2, NEK9, FBLN5, DNMT1, DCTPP1, HDAC2, ATP1B1, NARS2, HOOK1, CENPF
Column: 41467_2020_20323_MOESM24_ESM.xlsx-Sheet1-gene
Caption: of age-associated genes, we identified 14 factors at the intersection (Fig. 4a, Supplementary Data **21**)  Supplementary Data 21

Genes (331): MAP1B, ITK, LEFTY2, LOX, SPACDR, ELN, FGF14, PPP1R1A, COLGALT2, COX4I2, NPY5R, LY6H, ITGB5, PCDHA4, MPPED2, CPE, PARD6G, CACNA1H, ITGA1, DLG2, PCDHB10, PCDHGA1, EPHA5, MMP2, DPEP1, MYCBP2, MXI1, F8, IQSEC1, HTR1F, ARHGAP10, SCT, ATP8B2, GABRD, IDO1, ANTXR2, AEBP1, GAS6, EBF4, PKD2, IQSEC3, CILP2, DDB2, PCDHGA7, MGAT4C, CAB39L, LURAP1, PCDHGB1, OBP2A, GDF5, GLB1L3, FAM229A, P2RX2, FOXL1, CALD1, NTRK3, FAM180A, HOXB6, HES7, EBF1, NTRK2, ARHGEF25, A1BG, PCDHA5, HSPA1L, ADRA2C, APOD, ASIP, BTNL9, PCDHA6, CCN5, HSPB1, LMOD1, ELAVL3, EDN2, EYA4, FBXW7, GPX3, C20orf202, MYOZ1, PCDHB9, KALRN, NFASC, NTF3, NPC1L1, EFHD1, HSPA1A, AGT, ARHGDIG, CFD, ADD1, MAST3, CABP1, PLXDC2, HSPB6, MFAP4, CYP26B1, LOXHD1, KLF17, ITGBL1, CSRP2, PCDHGA12, FBXO32, GDF7, NPAS3, ABTB1, GRAMD2B, DAPL1, ASTN2, ANKRD62, MYH10, APOBEC3H, CYP3A7, PLB1, SLC4A3, KCNK3, PBX4, STARD3, MASP1, NFYB, BEGAIN, N4BP3, CYSLTR2, IGFBP7, ADCY1, IL12A, GPM6B, AKT3, NUMBL, COMP, DPT, B3GAT1, LCN10, FGF17, NBL1, ECRG4, TNNT2, ERO1B, PTCHD4, DMPK, TMEM130, CD72, PLCG1, CALCOCO2, PDZD4, NOX4, PBXIP1, JADE2, FHL1, PDE1A, HSPA1B, ITPRIPL1, PCDHB14, KIF1A, IL20RB, EPHA6, INSRR, INSYN2A, PCDHGB2, MAP3K3, MFGE8, HOXB3, DNAJB1, COL9A3, PLCE1, DNAJB4, MUC13, PCDHB2, NEK9, NR2F2, DKK3, NLGN2, ABLIM2, GZMK, ACER2, DDO, KCNA5, LTBP3, FOXC2, CLIP3, CPXM2, AFF1, PDE2A, APOBEC2, CHRD, KCNT1, IGFBP3, C20orf204, NEURL1B, ADAMTSL2, HSF4, BMERB1, CAMK1D, NLGN4X, CDKN1B, CHST7, CPNE7, MOCS1, GLIS1, CPED1, FST, GDNF, DOK6, CDO1, LAMC3, COL10A1, CYP8B1, BRSK1, GNRH1, CEP68, NOS2, EYA2, FBXO31, TMEM95, PNLDC1, CBX7, CHST3, AHDC1, FOXD2, PCDHB4, LMBR1L, SUSD5, FOXO3, H2BC5, CA3, HEBP2, LGI4, ANKRD37, CCR10, CBLB, KCNB1, FRZB, GABRP, GRM2, MSRB3, DRD4, INMT, MUSK, NFATC4, EBF2, FAM193B, FGF11, COL7A1, MYH7B, C14orf180, DLX5, BHLHE22, LRCOL1, ITPR1, SOST, LDB3, GPR155, PDGFRB, DSE, NEGR1, COL21A1, MAN2B2, DPF1, ITIH3, ART3, PCDH10, EGLN3, IL13, IGSF21, ADAM33, MCC, JPH4, CPT1B, CSDC2, COL11A2, EPHA7, LCAT, HOXB2, CDH22, FBXO17, KIF7, CRYAB, PLEKHF1, PALLD, ACTN2, ATP10D, BEND4, HOXB5, MAP7D3, CDKN2A, GATA5, ADCY5, SRARP, H2AJ, ADSS1, MEF2B, PDIA2, CDC42EP5, NPR2, PCDHA3, AJM1, PDGFD, LRCH1, HSPA4L, PLN, CHRNA1, NALCN, HOXB4, TENT5A, BARX1, DEPP1, NCKIPSD, HSPB7, DACT3, ISCU, FMO3, LIPN, RBFOX3, BRSK2, FBLN5, LSMEM1, CXCR4, EDA2R, PITX1, CNOT6L, KCNE4, KLC1, ILDR2, NUGGC, UNC45B, ARHGEF17, ELMO1, FXYD1, RFTN2, GEM, ASPN
Column: 41467_2020_20323_MOESM18_ESM.xlsx-Sheet1-gene; 41467_2020_20323_MOESM17_ESM.xlsx-Sheet1-gene
Caption: Tissue Stability Cell Atlas (TSCA) (Supplementary Fig. 4a, b, Supplementary Data 14, Supplementary Data **15**)  Supplementary Data 15

Genes (657): TRIM10, ERO1B, POLE2, PCDHB9, ILDR2, CDO1, CBX7, PLK4, CLSPN, CDKN2A, LRCH1, DTWD2, ABLIM2, CCNF, RFTN2, ENOSF1, KLF17, FRZB, CASR, IGFBP7, RAD51AP1, NOL11, ARHGEF17, ZNF518B, EDN3, ANKRD37, CAB39L, ITGB5, HSPB7, SGO1, KLK3, ATP1B1, PKMYT1, SHCBP1L, P2RX2, LMBR1L, TRIML2, GABRQ, HOXB5, PCNA, AFF1, PCDH10, CBLB, NOX4, PCDHA3, DPF1, COL21A1, TMEM95, ARHGDIG, SKA1, LCN10, CDT1, ASNS, PLGRKT, HMGN1, NUMBL, FOXD2, BUB1, GDNF, MFAP4, PNLDC1, XRCC2, KALRN, FOXM1, BUB1B, TIMCC, MRPS16, UNC45B, MRPL47, NTRK2, FZD5, IGFBP3, PCLAF, KCNE4, BCAS2, SUSD5, CEACAM20, ITPR1, FBL, CDC25C, FH, MINDY4, NR5A1, PARP1, MAGOH, CYP26B1, ELN, APOBEC2, DHFR, LOX, HSPA1L, KNL1, KCNT1, MAD2L1BP, NALF2, CHAF1A, ISCU, ARG2, DDO, PLEK2, PDGFRB, COL7A1, CDHR5, AIMP2, PBX4, RRM2, ANLN, AHCY, IQGAP3, LRCOL1, OBP2A, MASP1, DCTPP1, MXI1, GPR155, LAMC3, MRPS35, NPR2, SRARP, IGSF21, NCAPH, AURKA, PTCHD4, APOD, GSTO2, CDC45, GOT1, FBLN5, CENPE, DLG2, UCHL5, MMP15, IMPA2, HOXB3, TLCD3A, GABRP, BOLA3, GLRX3, FAM241B, AHCYL2, F8, EEF1E1, CSF2, NEFH, FTCDNL1, HPF1, PDIK1L, MRPL39, ARHGAP10, GNRH1, SPC24, CDC20, AKT3, MFGE8, ACY1, CYP17A1, GDF7, HJURP, CNGB1, GPR27, CARNMT1, CDK4, PAFAH1B3, HSPA1A, ADSL, ARHGEF25, NPC1L1, IQSEC3, MAP3K3, ITK, HOXB4, KNSTRN, CPXM2, MYH10, COL11A2, ECRG4, ASIP, GALE, MUCL1, NOS2, CPED1, CCNB2, CPNE7, MYOZ1, NUF2, BMERB1, FGF11, IL1RN, ORC1, DACT3, FBXO17, DYNC1LI1, GTSE1, LMOD1, EXOC3L2, ACTRT3, CENPN, LOXHD1, CLDN7, CACYBP, ASPN, EGLN3, GLIS1, FAM180A, CENPM, GRAMD2B, MDH2, GINS2, PCDHGA1, MLST8, B3GAT1, DPT, LGI4, CENPF, BEGAIN, NTF3, KIF15, EPHA7, IL12A, MAST3, CXCR4, COMP, NARS2, INMT, COPZ1, ENO1, NFASC, ESM1, TRIP13, EPHA5, EIF4EBP1, MUSK, KCNB1, DNAJB4, ASTN2, ADRA2C, EXO1, CCDC150, CLN6, FGF14, IL13, EEF1B2, MAIP1, DEPDC1B, KIF1A, PCDHA2, PCDHGB2, UBE2C, NEK2, CALCOCO2, PLXDC2, PHGDH, ABTB1, NCKIPSD, GOLT1A, EMILIN3, ANKRD2, FEN1, ADSS1, AHDC1, CKS2, PCDHA5, C20orf202, HMBS, DLGAP5, MARS2, HSPB1, CCDC141, SKA3, CCL3L3, COPS3, QRFPR, CDCA5, ITGA1, EPRS1, MYCBP2, NPY5R, IDO1, LY6H, HUNK, DCPH1, DNMT1, CDKN3, STARD3, PI3, PIGU, TNNT2, MAP7D3, JADE2, GRM2, NNAT, FXYD1, ELOA2, PCDHB14, PIMREG, INSRR, HES7, PBXIP1, CYP11B2, NUP93, ORC6, GAR1, GREB1L, NPM1, ANKRD62, ATP5PB, DAPL1, RAD51, SPAG5, CDC25A, JPH4, CSRP2, MRPL37, CILP2, HES5, INSYN2A, COL9A3, NBL1, PCK2, WDR62, CHST3, NXT2, UHRF1, C14orf180, ESRP1, MMP12, MRPL58, DNAJB1, HPR, LSM5, BARX1, EBF4, CACNA1H, CCNB1, LCN12, LSMEM1, ART3, COLGALT2, MTCH2, KIF11, NDC1, ADD1, IQSEC1, MAD2L1, PDE1A, LDB3, SCT, NEGR1, MYBL2, MAN2B2, ENHO, A1BG, PLCG1, ELAVL3, MELK, HSF4, PALLD, BEND4, CSE1L, TOP2A, PPP1R1A, MCM10, GABRD, FBXW7, AURKB, MRPL3, ADCY1, PCDHGB1, IL1B, HDAC2, LIPN, TYMS, TPX2, CCT8, CDK1, CFD, GEM, LRPPRC, EBF2, MPPED2, KCNA5, N4BP3, CABP1, PEX3, BRSK1, C1QBP, GPM6B, PLN, MYH7B, NLGN2, NTRK3, CCL20, BIRC5, ARHGAP11A, ANKRD34B, PBK, PLRG1, ORM1, ESPL1, UBE2T, CDH22, CA3, NLN, DDX43, FUT4, NPAS3, PRC1, MIX23, DRD4, POMC, KIF23, NEK9, AEBP1, AKR1A1, CDCA2, MOCS1, FOXL1, GFPT1, FAM229A, HTR1F, DEPP1, CYP3A7, ACTN2, GINS1, CAMK1D, RBFOX3, PCDHB4, FGF17, CD207, ZNF367, PKD2, LCAT, MPDU1, ANTXR2, ADK, HSPA4L, ATP5F1C, CHRNA1, DHRS9, GDF5, SOST, PGA5, PCDHGA12, SLC4A3, FOXO3, PDIA2, ADCY5, FOXA2, COX4I2, DOK6, LTBP3, PDZK1IP1, NLGN4X, PTPRN, MMP2, MKI67, ADAMTSL2, H2AJ, GATA5, PLK1, PTTG1, APOBEC3H, FST, CENPA, PLEKHF1, ITIH3, YBX2, FOXA3, CDCA7L, MCM2, HAS3, METAP1, HKDC1, PHB1, CYSLTR2, HOOK1, CCR10, PCDHB2, KIF2C, PRR11, TTK, COL10A1, NFYB, DLX5, MRPL12, LEFTY2, MRPS22, EPHA6, GAS6, CCN5, TMEM130, MYCN, EBNA1BP2, E2F1, NUGGC, TCF19, KIF14, CFAP20, ORM2, ASPM, KCNK3, CDC42EP5, FUT6, BEX2, DDB2, EBF1, CALD1, IRX1, AK2, CENPU, HSPB6, DEPDC1, CDKN1B, FMO3, MUC13, NALCN, LSR, SGPL1, CYP8B1, KRT18, NEURL1B, PCDHB10, MEIOB, EXOSC7, CDH16, CDCA8, BHLHE22, ETNPPL, C20orf204, PLB1, OIP5, PEG10, CPT1B, NCAPG, ADAM33, AJM1, NDUFA7, ERVMER34-1, SPACDR, ITPRIPL1, EYA4, CCL22, LURAP1, GZMK, CKAP2L, TENT5A, ESCO2, NUSAP1, AGT, MRPS33, MRPL15, GLOD4, GTF3C6, PDZD4, BEND3, RAD54L, ATP5MC3, FBXO43, HMMR, CEP68, CSDC2, KIF18B, EFHD1, CHST7, DSE, KIF4A, PBDC1, CNOT6L, MEF2B, CRYAB, LONP1, EYA2, TROAP, KIFC1, INTS7, CHMP4C, CCL4L2, PLCE1, CD1A, GPR84, CHAC2, FHDC1, LYZ, EDA2R, DPEP1, WDHD1, NFATC4, BTNL9, CEP55, SHCBP1, DCLRE1B, MCM4, NDUFV2, STIL, B3GNT6, AUNIP, HSD3B2, PCDHGA7, BRSK2, HOXB6, MND1, KLC1, ASF1B, CHRD, KRT79, ATP8B2, DKK3, ATP10D, KIF20A, PDGFD, CPE, MAP1B, MGAT4C, MSRB3, DMPK, NIPAL1, E2F7, CD72, MCC, MAPKAPK3, BNIP1, FBXO31, ITGBL1, E2F2, HEBP2, PCDHA4, H2BC5, PITX1, HOXB2, PCDHA6, FBXO32, NR2F2, AIFM1, ISY1, ELMO1, AKR1C1, CXCL1, GPX3, GLB1L3, IARS1, PCLO, ALYREF, IL20RB, FAM111B, FAM193B, FHL1, CLIP3, PDE2A, DEFB4A, FOXC2, ACER2, PARD6G, HSPA1B, POLQ, KIF7, GNAT1, EDN2
Column: 41467_2020_20323_MOESM10_ESM.xlsx-Sheet1-genes
Caption: of genes in which their expression progressively changes with age (Fig. 1b, Supplementary Data **7**)  Supplementary Data 7

Genes (120): FLT4, EPHA3, CKB, ALPK3, EPHA4, CDK5R2, CRKL, DCLK1, LCK, MKNK2, PRKCI, GRK2, ILKAP, MYO3B, MST1R, CSNK1G2, DAPK1, ROCK1, GCK, SHPK, CD3E, PSKH1, MAP2K7, EPHA2, AKAP6, JAK3, CKM, CDK14, ITK, NUAK1, CAMK1D, FYB1, CDK15, CDKL2, SMAD7, PTPRG, ABI1, GRK6, CLK3, CD4, GALK2, MAP2K1, MAST2, DUSP4, STK3, TLR1, MAP3K11, RSKR, EPHA5, PDIK1L, AZU1, DGUOK, AKAP5, DYRK1A, ACVR1B, MAP2K3, ETNK1, IP6K1, CXCL10, HK1, DGKD, PTK2B, FER, CSNK1G1, CSNK2A1, MAP3K10, NBEA, DTYMK, PTK7, ACVR1, DGKB, LATS1, DUSP5, NME8, NME2, ALPK2, NEK4, MAP3K20, SOCS5, DGKA, DGKI, DAPK3, MAP2K6, MAPK9, MYLK2, THNSL1, AURKB, CDKN3, CHEK2, TNFRSF10A, CDKL3, CKS1B, MKNK1, BCKDK, DGKZ, COQ8B, STK25, STK16, MAPK1, KDR, BLK, CDKN1C, DCK, CDK6, ERBB3, CAMK1, MYO3A, TLR4, CLK4, LRRK1, ADK, BMPR2, COPB2, MVD, EIF2AK3, TRPM6, CLK1, GK2, STK24, SGK3
Column: 41467_2020_20323_MOESM23_ESM.xlsx-Sheet1-Gene
Caption: genes in the Age-Up group and 4 genes in the Age-Down group (Supplementary Data **20**)  Supplementary Data 20

Genes (15): NDUFA7, MXI1, GEM, CXCL1, NCKIPSD, N4BP3, AKR1A1, CNOT6L, TYMS, DNAJB1, MPDU1, CSE1L, CFD, FST, NUP93
Column: 41467_2020_20323_MOESM32_ESM.xlsx-Sheet1-Gene
Caption: upon SARS-CoV-2 infection in vitro or in severe COVID-19 patients (Fig. 6e, Supplementary Data **29**)  Supplementary Data 29

Paper: PMC7782551
